Gene lists read by software from the paper's tables and supplementary files (Rummagene). Names were converted to human gene symbols, whatever the organism studied; row order is not kept.

Genes (28): KCNJ15, KCNJ6, CACNB1, CACNA1A, CACNA1B, KCNS3, CACNG4, CACNG1, CACNA2D1, SCN2A, KCNH1, KCNQ5, KCNJ3, KCNQ1, CACNA1G, KCNC1, KCNH3, KCNH4, CACNB2, KCNB2, CACNB4, CACNA1D, KCNQ3, CACNA1C, SCN5A, CACNA1S, SCN11A, CACNA1E
Column: v1.xml-Table_2-Discovery_sample

Genes (19): KCNJ6, CACNA1B, CACNB4, CACNA1C, CACNA1D, CACNB2, KCNQ5, SCN11A, CACNA1S, CACNA2D1, KCNS3, KCNQ1, KCNH1, KCNB2, CACNA1E, KCNH3, CACNB1, KCNQ3, CACNA1A
Column: v1.xml-Table_2-Replication_sample

Genes (13): CACNA1A, CACNA1S, CACNA1B, CACNB2, CACNB4, CACNB1, KCNC1, KCNH1, CACNG1, CACNA1C, CACNA2D1, CACNA1E, CACNA1D
Column: v1.xml-Table_2-Zurich_sample

Genes (12): CACNA1D, CACNB4, CACNA1E, CACNA1B, CACNA2D1, CACNA1S, CACNA1C, KCNC1, CACNB2, CACNG1, CACNA1A, CACNB1
Column: v1.xml-Table_2-AgeCoDe_sample

Genes (18): CACNA1A, CACNG4, KCNH1, CACNB2, SCN5A, KCNQ3, CACNA1D, CACNA1B, CACNB4, KCNJ6, CACNA1S, KCNQ5, KCNQ1, CACNA1C, CACNA1E, KCNS3, KCNJ3, CACNB1
Column: v1.xml-Table_2-PGC_SchizophreniaandSweden_1-6_case-controlstudy

Paper: PMC4205276
